Gene lists read by software from the paper's tables and supplementary files (Rummagene). Names were converted to human gene symbols, whatever the organism studied; row order is not kept.

Genes (8): CISH, CDK6, CYP11A1, BCL2, CCR4, CSF2, ATF3, CXCL10
Column: ALL-80-2379-s001.docx-1-ADA

Genes (8): GATA2, ETS2, FOS, GZMB, ICOSLG, IL13, GATA1, EZH2
Column: ALL-80-2379-s001.docx-1-EGR3

Genes (8): IL4, NT5E, NR4A3, JUNB, NR4A1, MYO6, JUN, LDLR
Column: ALL-80-2379-s001.docx-1-IL2RA

Genes (6): TNFRSF9, TNFRSF10B, SELL, UHRF1, SHE, UBE2C
Column: ALL-80-2379-s001.docx-1-PCX

Genes (8): LTB, HIPK2, IL24, GATA3, PTGDR2, CTNS, PLCD1, SOCS1
Column: ALL-80-2379-s001.docx-2-IL4

Genes (8): TSPAN13, LIMA1, PPP1R14A, MAOA, GPR183, RNF125, S100P, PPARG
Column: ALL-80-2379-s001.docx-2-AMPH

Genes (6): EOMES, RUNX1, ITPRIPL2, CLDN1, KRT1, PLA2G4A
Column: ALL-80-2379-s001.docx-2-GAB2

Paper: PMC12368756
